Paper: PMC5668946
Source: Rummagene, which extracts columns of genes from supplementary tables. Genes are given as human symbols even where the study used another organism, and not in the table's order.

Column: supp_gr.225672.117_Supplemental_Table_7.xlsx-coriell_sup_table-Disease
Caption: Supplemental Material
Genes (6): FXN, ATN1, ATXN3, HTT, DMPK, ATXN1

Column: supp_gr.225672.117_Supplemental_Table_7.xlsx-coriell_sup_table-Gene
Caption: Supplemental Material
Genes (8): DMPK, AR, HTT, ATXN3, FMR1, ATN1, FXN, ATXN1
